Source: Rummagene, which extracts columns of genes from supplementary tables. Genes are given as human symbols even where the study used another organism, and not in the table's order.

Genes (7): CCL2 CCL3 CCL4 CXCL1 IL2 IL5 IL6
Column: 12951_2025_4011_MOESM1_ESM.docx-4-Cytokines_chemokines

Paper: PMC12870338
